Paper: PMC5758109
Source: Rummagene, which extracts columns of genes from supplementary tables. Genes are given as human symbols even where the study used another organism, and not in the table's order.

Column: elife-29605-fig4-data1.xlsx-Blad1-Unnamed_1
Caption: viability at this concentration, as concluded from from hepatocyte nuclei counts in the analysis (**Figure 4—source data 1**)  Neocuproine treatment of liver schizonts and hypnozoites.Results of the three assays presented in Figure 4C
Genes (9): F2, C2, C4A, DIO2, C3, PLEKHM1, DIO3, F3, BAG6
